Paper: PMC4247595
Source: Rummagene, which extracts columns of genes from supplementary tables. Genes are given as human symbols even where the study used another organism, and not in the table's order.

Column: 12958_2014_Article_1273.nxml--Gene_symbol
Caption: Gene expression of glucose transporter 2 (GLUT2), glycogen synthase kinase beta (GSK**3**)  List of genes that were not differentially expressed in fetal liver at e18.5GSK3bGLUT2INSRHSD11B1HSD11B2SREBF1SREBF2
Genes (6): SLC2A2 SREBF2 SREBF1 HSD11B1 HSD11B2 INSR
